Source: Rummagene, which extracts columns of genes from supplementary tables. Genes are given as human symbols even where the study used another organism, and not in the table's order.

Genes (649): DAZ1, SKIC3, TXN2, PDK3, WFS1, TDP1, MTTP, SPTBN4, EXT2, MTHFR, BMP2, MFN2, CADM3, MERTK, PEX12, UBE2B, ADA2, CTSD, RYR1, PPP1R17, PHYH, INF2, THRB, CUBN, MYD88, C6, NDUFS1, KCNQ2, KIF5A, PPP2R2B, AFG3L2, CYP1B1, MAP2K1, RAD54L, PEX10, AGT, GLE1, MFAP5, SAMHD1, ERCC1, NDUFV1, BRAF, HDAC8, OCLN, ITPR3, CYP27A1, NTRK1, ALS2, FXN, GARS1, TH, CD55, NDUFV2, PML, L1CAM, HK1, GJB3, CPT1C, IL6, ABCA1, ATXN1, TNF, CAPN1, RASA1, GALC, LAMB1, SERPINE1, MAT1A, SERPINA3, DARS2, TIMMDC1, XK, FAH, INSR, UBE2A, CTDP1, STUB1, DHH, CAPN5, ACTA1, NDUFS2, SBF2, ABCD1, PHF6, HACE1, RMND1, SCN10A, DNAJB2, ELP1, TOP2A, GJB1, CCNQ, GNAI2, CA2, PON1, SEMA4A, SS18, WAS, SPG21, TGFBR1, UNC80, HSD3B7, FIG4, KARS1, AP5Z1, LDB3, RP1, KLHL14, PNPLA6, AIFM1, NDUFAF1, GBE1, ERCC8, CNGB1, HSPD1, CASP12, APTX, REEP1, SCN9A, MOCS2, DNM2, CNTNAP2, NDUFA2, SLC12A6, LAMA2, ACSL6, SDHA, NDUFS8, FBXO38, KLHDC8B, CALR, ADAR, PDE6B, TTR, GLA, TOE1, MYF6, AGPAT2, GBA2, MOCS1, TRPV4, ZFR, GAA, WNK1, SYNE1, NAGA, XRCC4, FGF14, GAN, UNC119, CXCR4, TGFBR2, RETREG1, GJA1, JAK2, SSTR5, PDXK, SMC1A, RTN2, RAB3GAP2, SIGMAR1, ITIH4, MPZ, HBEGF, HLA-DQA1, ZFYVE27, VAMP1, FLNC, SETX, PPARA, IRF1, ALOX5, PLEKHG5, MFF, CNTNAP1, SLC25A19, NOX4, GPT2, SERAC1, MED25, HOGA1, LRPPRC, PMP22, TUBB4A, TOR1A, SORD, SLC52A3, MANBA, MME, PLP1, WDR48, NPHP3, NDUFA12, JPH1, MAD1L1, RNF168, THPO, DCAF8, LDLRAP1, PIGN, MTMR14, LPAR1, TPI1, PRICKLE1, LRSAM1, SPTLC2, DDHD1, CCL2, COQ4, DCTN1, YARS1, NDUFS7, RAP1GDS1, HARS1, EXOSC3, ADRB2, SCYL1, MAN2B1, FSHR, NHERF1, HLA-DQB1, ANG, GBA1, NFASC, ERLIN1, SPTLC1, SYT2, ERBB2, FAS, ELOVL4, ACOX1, ACTA2, AP4M1, ATG7, ACVRL1, RRM2B, PAX3, EPHX2, MYH14, BCL2, NF2, IRS1, KIF1B, UBAP1, MEN1, APOA2, NOTCH2, SLC30A10, KIDINS220, HLA-DPB1, DNM1L, HOXD10, DNAJC3, ENG, KCNJ10, SPART, PI4K2A, APCS, CISD2, SH3TC2, NFU1, NDUFA13, MPC1, BAG3, AP4B1, FBLN5, VCP, FZD4, AMPD2, SH2B3, RAB7A, ZBTB16, ABL2, SEMA5A, TMEM126B, PMM2, CRIPTO, TRIP4, ADRA2C, CCT5, NDUFB3, CWC27, HFE, SLC5A7, ERCC3, TREX1, TFG, ARSA, SOX10, WASHC5, MICU1, COX6A1, RLBP1, RBP4, TMEM126A, SLC25A4, AP4E1, NXF3, RAB3GAP1, AGXT, HBD, XPA, GDF2, ERCC6, TECPR2, ARSI, MECP2, LPP, DAZL, PEX7, RAD21, BCL7A, PNMA2, ATL3, PEX3, ABHD12, APOE, KLC2, MTRFR, GCDH, COL7A1, DNMT1, LGI4, AARS1, CACNA1D, ATAD3A, PPP1CB, TBC1D24, RHO, SEPTIN9, HINT1, NOS3, NF1, IFRD1, BCS1L, SERPING1, GTF2E2, AP1S1, RNF113A, NDP, AHNAK2, TGFB2, TBC1D20, PNKP, BICD2, KIF24, TYMP, LDLR, FGD4, HADHA, DCAF17, MYB, MPLKIP, TUBB3, DGAT2, IGBP1, SNAP29, IFIH1, SMC3, NDRG1, BDP1, CD59, MICAL1, FTL, APC, GPR143, INS, SH3BP4, PI4KA, BTNL2, SURF1, SLC16A2, SAR1B, SIL1, PROM1, IARS2, FUCA1, FA2H, POLG, CAVIN1, NGLY1, GNB4, METAP1, CYP2U1, POLR3A, OPA1, AP4S1, ACO2, BCL10, PCYT2, NDUFS3, VIL1, STXBP1, HADH, COASY, COL2A1, NDUFB8, HPDL, ELAVL4, PLA2G6, HLA-B, PRKAR1A, BSCL2, OPA3, B4GALNT1, EYS, CYP11B2, DDHD2, DYNC1H1, DHTKD1, PRDM12, ELOVL5, NDUFAF6, FAR1, XYLT1, KIF1A, LOX, EGR2, TSHR, NDUFA11, PCYT1A, DRP2, CP, PEX5, LITAF, PHB2, RAB18, FOXRED1, MYLK, TREM2, ACE, PDHX, LRP5, ACVR1B, HSPB3, HSPB1, MGP, GTF2H5, ZNHIT3, RDH5, NGF, ATP7A, TP73, ADCY5, SPG11, ASCC1, PSAP, TRIM2, ACSM3, PANK2, ALDH18A1, ACER3, SUCLA2, DRD4, TTBK2, MARS1, RNASEH2A, MYOC, NDUFAF3, MTMR2, WIPF1, AR, ITGA4, CCR5, LMNA, ZFYVE26, RBBP8, ALAD, ASXL1, FARS2, PEX2, PRKCA, PDYN, ELOVL1, SKIC2, VPS13B, CRX, ECHS1, MYOT, KCNA2, ATXN3, XPC, FLRT1, ENO1, MPO, CCR2, NDUFAF2, CCL5, PON2, FGFR4, WDR45B, PDSS1, COL3A1, CAV1, CRTC1, NIPBL, EIF2B5, PLCB2, TMPRSS6, SPAST, WARS1, CFTR, POLG2, LMNB1, UBTF, MPL, CPOX, NAGLU, PRKG1, MAML2, PMP2, TYROBP, AGBL5, WDR45, PRX, FCGR3B, JAG1, NQO1, POC1B, GCH1, NEFH, KRAS, UCHL1, KDM5C, GHRH, PIGL, CHEK2, DEGS1, SPTLC3, ZNF513, ERCC5, USH2A, PHKG2, CYP7B1, SUMF1, RRAS2, PRPS1, SLC46A1, DST, HLA-DRB1, DMXL2, IFT43, TGFB3, ADAM9, NOTCH2NLC, MTFMT, ERLIN2, NDUFAF4, NDUFA6, ENTPD1, MPV17, DSTYK, BCOR, CBLIF, PDE4D, SBF1, GHR, TBCE, VPS37A, TPRKB, AAAS, GDAP1, SPG7, AMACR, MCM3AP, ARHGEF28, ARG1, FGF23, DGUOK, FGFR1, VHL, MAG, NPR3, ATXN2, HADHB, ATP2B4, HSPB8, NDUFS4, REEP2, ITGA2B, SLC52A2, ATP1A1, ATP13A2, ATP5F1E, PIK3R5, FGFR2, FMR1, SLC33A1, FBN1, NEFL, CYP2C9, SGPL1, SELENOI, NDUFA9, NDUFA10, PPOX, PFKL, SCP2, NT5C2, SACS, KIF1C, SMPD1, GJC2, PRPH2, ALDH2, INTS8, ATM, COQ7, IFNA1, ARL6IP1, HYCC1, GCLC, LYST, DDB2, GSN, STK11, NRL, NOTCH3, FUT2, SCN11A, PAX6, C1QBP, DMD, ATRX, ALPK1, ELN, NDUFA1, GUCY2D, CLCN1, SLC25A46, TACO1, ITGB3, COA7, BCAT1, NIPA1, TWNK, AGRN, C6orf58, MYH11, OSTM1, EDN1, ATL1, GCK, WNT3, ERCC4, PRNP, HSD17B4, SCO2, ERCC2
Column: DataSheet1.XLSX-Sheet1-Gene_Name
Caption: Click here for additional data file

Paper: PMC10008886
